Paper: PMC11641368
Source: Rummagene, which extracts columns of genes from supplementary tables. Genes are given as human symbols even where the study used another organism, and not in the table's order.

Column: ijms-25-12745.nxml-Table_2-Name
Genes (11): MYH6, PCNA, CDK4, MYH2, MYH4, GAPDH, MYOG, CDK2, MYH1, MEF2C, MYOD1
